Paper: PMC8051015
Source: Rummagene, which extracts columns of genes from supplementary tables. Genes are given as human symbols even where the study used another organism, and not in the table's order.

Column: main.pdf-1-Gene_name
Genes (10): MEFV, IFI30, TLR3, MBL2, TMPRSS2, GFAP, CD27, AHSG, ACE, TLR2

Column: mmc2.xlsx-Foglio1-ACE
Caption: Multimedia component 2
Genes (110): CSF2, IL2, CTSS, IL13, IFI30, IL6, CXCR6, TLR10, CASP6, ANG, IL5, TLR2, NLRP3, SELP, GSTK1, CAST, JUN, POLB, IL4, CASP8, CASP3, ALDH1A2, ANXA2, TALDO1, PDK1, HP, TNF, ARF1, TMEM43, CAV1, CCL11, PLA2G1B, AREG, TLR7, GAPDH, LEP, ACE2, IRF1, CD209, CCR9, TH, IFNG, ZNF225, RNASEL, KLRC2, FYCO1, IL18, MAPK3, SERPINE1, AHSG, CYCS, CD83, PHB1, CDA, MEFV, PLAU, CCR2, BST2, EGR1, CASP9, HTRA1, CASP1, ANXA5, NEDD8, APOA1, SFTPD, CD27, TMPRSS2, IRF3, TTR, CXCL8, CD40LG, REN, SYP, DPP4, VTN, TLR4, THPO, XCR1, IL11, LZTFL1, DES, GALK1, SLC6A20, CLTRN, KLKB1, GFAP, IRF7, TXN, PGR, PLG, IL10, CANX, DNMT3L, EEA1, IFNB1, TLR1, IRF5, SOCS3, CDCA7, TLR3, ICAM3, EPCAM, FN1, DHFR, FGL2, MMP8, ABO, SPP1, IGFBP3
